Paper: PMC10123531 (part 1 of 9)
Gene lists read by software from the paper's tables and supplementary files (Rummagene). Names were converted to human gene symbols, whatever the organism studied; row order is not kept.

Column: NIHMS1874945-supplement-Table_S2.xlsx-Antibodies-Ab
Caption: microscope and analyzed using NIS Elements (Nikon). Antibodies and dilutions used are listed in **Table S2**
Genes (15): FOXA2, SMARCA4, PYGO2, SOX17, SMC1A, SOX2, MED12, EP300, TBXT, LEF1, TCF7L2, BCL9, TCF7, NIPBL, TCF7L1

Column: NIHMS1874945-supplement-Table_S7.xlsx-SOX17_BCAT_4TCFKO_peaks-Gene_Name
Genes (1393): HADH, HHIPL2, C9orf72, SCRG1, TNFAIP3, STOX2, NUDT3, CAMK2N1, MAP3K7, SYNJ2, RIT2, MBL2, PARP8, C5AR1, CYSLTR2, AGL, CLIC5, VANGL1, GAGE1, ARMH3, KLHL24, AJM1, THUMPD2, FSTL4, ARHGEF16, LRBA, COL25A1, ARMC9, H6PD, ANP32B, AGTPBP1, TSEN2, SCN11A, ZNF703, SYT4, CTH, ALDH1A1, SIX1, HOXB9, NRCAM, LRIG3, POU2F1, SYNGR1, C12orf57, KCTD1, PTX3, ALDH1A2, ITGB1, RAG2, NBEAL1, ZSWIM5, FMN2, XPOT, PAICS, PHF21A, ENOX1, SEMA6D, FAM181B, KLF12, UNC5A, ZKSCAN2, LIPI, HBS1L, RAD17, TRPC1, PHF10, VMA21, FAM171A1, DORIP1, RGS5, SEM1, RBM34, OTC, ADAMTS20, TARS1, NRDE2, HMGCR, EFNA5, ZBTB7A, FGF16, DGKB, CEP170, SEL1L, TMEM229A, CHST15, RBM15B, ROCK2, FGF13, ZNF521, NCAM1, ITPRIP, NUF2, CEP112, WNT5A, NSMCE2, HOPX, ATP6V1G3, DSTYK, GRIP1, CLEC17A, STXBP1, APOL5, CDH2, CLOCK, CDKN3, TMEM165, IBA57, CDKN2B, SYT7, ACTRT1, B3GALT2, TBCC, LGALS8, CTNNA2, PCDH10, TMEFF2, NOS1AP, SST, LEPROT, FRMPD3, POGLUT3, PAIP1, BTBD10, FAM241A, LNX2, CDKAL1, ABCB4, KCTD12, ITIH5, SEPSECS, APBB2, DRAM1, EIF4E, TACSTD2, ADGRL4, INPP5F, NTNG1, GMPS, RFPL4B, FBLN1, PIGP, NEDD9, PALLD, MRPL1, GPR139, PRR16, AGTR1, RHBDD1, RGMB, TMPRSS15, TECRL, TMEM117, DHFR, HS3ST2, IL12RB2, PERP, FOXN3, RAB11FIP5, METTL24, VPS13B, PDE1A, TLN2, OR4E1, FBN2, C1GALT1, CWC27, MAT2B, MAFF, BCAR1, ABCG2, AK2, TYRP1, FBN3, STYXL1, AREG, ACVR2B, LCOR, CTNNB1, IYD, YY1, BRINP3, ADAMTS3, RCN1, NAV3, SOD1, TOP2B, UTP20, LIN54, CYB5R4, FLRT3, SPMIP2, ZNRF3, ZSWIM6, DACH2, F13A1, COCH, EXOC3, P3H2, RABGEF1, AKAP6, REG3A, IL15RA, JUN, SQLE, WDPCP, ADGRV1, DLGAP1, OPRM1, GNAL, KIFBP, SOWAHB, ZFHX3, STUM, MLLT3, HACD3, CDH4, AKAP5, STX17, SWAP70, CTSC, LRRN3, ZBTB7B, SULF2, DEF6, RSU1, TOB1, NTMT2, RBM20, PCNX2, SNAI2, GHR, OTX2, ANGPT1, KLF6, CHSY3, FAM170A, DIXDC1, PSMA6, SMAD7, ADGRA3, NOTUM, CACNB2, MID2, WDR74, HCRTR2, HHAT, ORMDL1, OSBPL8, PLIN3, MAGEC2, TMIGD1, STK4, ITPKB, PLCL1, TRABD2B, BRIP1, CA8, ACTL8, ROR1, RAI14, CCDC34, PLEKHM3, MB21D2, MPDZ, PTH2R, SLC9C1, CRK, RUNX1, ANK3, CAMK4, MSX2, PTPRK, CETN3, TNR, PTCHD4, SLC5A12, CA10, PCSK5, INPP5A, MIB1, SMIM23, DAB1, CNKSR3, MSN, SLC38A9, FOXI3, WLS, HECA, ARID5B, DENND2B, SERBP1, PTGFRN, CACUL1, CSNK2A3, TMEM135, GCNT2, AGPAT3, GRM8, SCAND1, RPS6KA3, KCNE4, AP2B1, PTPRG, KAZN, HLF, KCTD3, KANK1, JADE2, SLC71A1, FAT3, PPARGC1A, LOC728743, ALX1, ARX, MRTFA, RAB3C, CCN2, TKTL1, ZNF572, NR2E3, CHRNB2, UBE2E1, HHLA2, JMY, TEX13D, ZCCHC2, LRFN5, PRCP, TMEM123, SETD7, CBFB, HOXD3, STRN, KCNU1, CACNG1, GRIA4, SLC39A9, RAB39B, COBL, APOBEC3H, PKN2, FMO1, DACT1, PARD3, OXSR1, KIAA1549, ANO3, SKAP2, CUBN, RASGRF1, B3GNT5, SMOC2, RABGAP1L, FAM81B, INPP4B, C1orf105, CWH43, NKAIN2, GRIK2, NUP93, TANK, TRIB1, SNX25, CCDC117, ADAMTS9, ATG12, KLF5, ACVR1C, CPED1, LIN28B, ZBTB41, HGSNAT, SIPA1L1, IFFO2, TNNI3K, CRYL1, GNB1L, LCLAT1, JARID2, SLC26A7, NR5A2, SV2B, SHROOM3, KAT6B, DOCK11, ATP6V0A2, TPO, PLPPR5, HSPA12B, FOXD3, CHAC2, GADL1, ARHGAP24, EEF1A1, CEP44, EFR3A, FSCN1, CCDC158, NEFL, VPS9D1, AUTS2, C4orf46, DET1, PLPP3, LYPD6B, ATXN1, CCSER1, TARDBP, ELK4, AFM, HOXB8, DTNB, DBX1, NPAS3, TBC1D31, PHLDB2, KCNJ4, ANKRD28, PHLPP1, ARHGAP15, RFX8, COL4A3, CLEC14A, TNFAIP8, FCRL5, MAIP1, AXIN2, PAQR5, GLB1L2, GIGYF2, ADAMTS18, SH3TC2, PTPN13, DDX18, SFRP1, NAA35, RBMS1, TPBGL, TENM2, TUSC3, ARL4A, EDAR, SATB1, NEGR1, LY6H, GABRB2, WDR75, TMCC1, MAP2, FLACC1, KBTBD8, TBC1D2B, NELL1, NPY4R2, CDK14, HIPK2, TNMD, GUCY1A1, BARX2, RPL39, SLC38A1, IL15, CITED1, COL6A5, NBAS, FMNL3, RTN1, WIPF1, SLITRK1, SMARCA1, LIMCH1, MORF4L1, ANKRD33B, CNTNAP2, MLLT10, PRF1, SCAF1, HAT1, CCR4, CLASP2, DISP1, RAE1, PDE4D, ALDH1A3, DIO2, SSH2, CFAP410, EPHA4, PRKACB, RAPGEF2, THSD7B, ZNF7, CRYZ, GGT1, MINDY2, CT47A6, HCLS1, ARHGAP42, COLGALT2, CMC2, NPVF, POM121L12, PARP9, ETV4, DAAM1, ERAP1, SPOCK3, PRDM5, C18orf21, ETFA, MPPED2, PPFIA2, HECTD1, LMX1A, RHOBTB3, PAM, MME, MYRFL, PCSK9, PANK1, SALL1, LSM8, RPN1, AJAP1, CCDC59, SETBP1, BNC1, ARTN, RNF112, GPR63, QTRT1, DCUN1D1, ILDR1, TYW5, METAP2, LRRC1, SLC24A2, SPPL2A, JPH2, TLK1, CACNB4, ACOT12, IGF2BP2, DIPK2A, TBX4, BACH2, SLC25A44, NLN, EBF1, TRPS1, ZC3H18, ALDH8A1, FMNL2, SPAG17, FAM177A1, LAMC1, HS3ST3A1, PLCG2, FMO3, ADIPOR2, SPANXN4, ADAM23, SLC22A23, EPHA3, CXCR4, SMARCD3, SASH1, MALSU1, SOX12, NHLRC2, GRIK1, SLC25A24, LEPR, ARB2A, TSHZ2, CSNK1G3, FRMD5, ANAPC16, SOX14, MICAL2, PTPN4, MACROD2, BCL2L15, TRIB3, NCK2, GGACT, CD38, ADGRL2, BCL11A, SEZ6, CEP120, PRICKLE1, USP6NL, ANK2, LRATD2, BCAS3, BCL2L13, JMJD1C, ADORA2A, BMPER, CXorf58, GXYLT1, ASXL3, FOXP2, MAP3K14, RPS6KA6, CCDC200, NR4A1, EDIL3, EIF5B, TKT, USP7, BTBD2, PIK3C2A, SFR1, BORA, ARHGAP18, ZPLD1, KCNJ16, ZNF827, DCHS2, CNTN5, VWA2, COMMD1, OR2H2, MRPS22, TSPAN12, CELF2, GPM6A, THBS2, KDM4C, NRP1, RFX6, TRAPPC9, POLR2L, HMGXB3, GPR162, PLA2G4A, SERINC5, CLNK, MSRB3, CREB5, EOMES, IGF1, DENND1A, COL11A1, SEZ6L, MLH1, POU3F4, SPATA4, KCTD16, ADAMTS5, PLEKHG1, KDM1A, TSGA10IP, PARD3B, SHOC2, JCAD, ANKEF1, EIF3M, RBPJ, NTRK2, TOX, ZBTB2, KMT2D, PTPN21, PLAGL1, TJP1, BTRC, PSMG4, THSD4, EEF2K, SLC2A8, CARTPT, DMRTA2, PXDN, RADX, SSX2IP, ZNF438, KIAA0040, SRPK2, ZSCAN20, CDC42EP3, RARB, GLI3, NENF, FRMPD4, NFIX, PAK3, CHD1L, CD2AP, CUL3, MBNL3, UST, LARP4B, RDX, POLR2A, CLVS2, WNT9A, FAT1, SPINT2, PCDH18, DNAJC5B, GC, GLE1, DACH1, SELENBP1, ST6GALNAC3, FUNDC1, DHFR2, MAP3K1, SNRK, RRP8, CBLL2, HPS1, BMPR1A, RASGRP3, GLB1, SLITRK6, DCLK2, LMOD3, MAN1A1, BMP2, RBM46, E2F6, DCAF8L1, SLC35A5, HACD2, KHDRBS3, HINT3, PAPSS1, NRXN3, CLIC4, ZNF648, MTFR2, L3MBTL3, PLN, NAA30, ADH7, AP3B1, GUCD1, MYO5B, ATP1A1, INHBA, BEST3, RCOR3, SLC4A2, PCNX1, ETV1, PDGFC, VAV3, CNGA2, CHD5, PTRH2, CRIP3, ITPRIPL2, IL1RAPL1, ZNF644, SACK1B, KRT74, NCKAP5, SGMS1, DERL1, CCDC102B, FHIP1A, EIF4ENIF1, SETD2, GDNF, CDCA7L, PGPEP1L, MGAT5, DDX50, ANGPTL7, MAP1B, CCR2, PLXNA3, SEMA3D, THSD7A, ERN1, PIK3R1, ANXA1, GALNTL6, PLCH1, AFF2, PCDH11X, TBCE, TMPRSS5, LRMDA, CLINT1, CLIP1, MRPL41, SLIT2, GBA3, SERPINB12, ARHGAP5, HOXA3, RBM47, CACHD1, RHPN1, C15orf40, FAR2, XCL1, PPP1R14C, FAM117B, SYT6, SMIM14, PRAG1, SUCLG2, MAP3K8, PLPPR4, RGL1, SEMA3E, ZNF536, TMEM181, GEN1, GZMB, ACSS3, ZBTB16, GFM2, RNF217, HTD2, LY75, BAZ1B, CCDC6, DLG2, RNF139, EAF2, GVQW3, TOM1L2, BBS2, TENT5A, ECI2, CHRM3, COL17A1, TEX14, TACR1, TP53BP2, UBE3D, ADORA1, ZNF408, HIVEP3, ACP7, PDGFD, EPC2, KSR2, NTM, TCP11, THOC2, FNIP2, NEDD1, KLHL29, HIPK3, MAP3K9, RAB6A, SFPQ, WDR36, AMD1, BORCS5, HSF2, IL13RA1, SLC38A10, MALL, ACSL3, SOX5, HMCN1, CCDC138, RGMA, CCSAP, COX5A, NOD1, DYRK1A, PDLIM5, TXNRD2, NRP2, NXPH3, ZNF592, UBE2QL1, PTK2, TMEM217, GPC5, CABLES1, PTPRCAP, EYA3, HSPB3, DTNA, PTPN14, ISL2, PRKD1, NCOA5, RNF187, ICE1, PITX2, RGPD2, PREP, ZNF385B, GMDS, ATG10, LAMA2, PKDCC, HACL2, ATP5PF, BAGE, WNT9B, VPS4A, WDR4, MGAM2, PPM1B, ADAMTSL1, MTG1, HS3ST5, SAP18, ANKS1B, USP22, MCL1, IQSEC1, COQ8A, CCDC93, ARL14EPL, KREMEN1, FBXO34, SPATA31D1, LDHAL6B, ENTHD1, PTGER2, CDKN2A, KAT2B, ZNF800, PRDX2, CCDC83, NFIA, SPEN, SAMD5, DMRT2, DCDC1, DMD, PRRC2C, GAREM1, NOL4, MTPN, EYA1, ZNF212, SLC4A3, PIK3C2B, PSMD7, USP27X, ERC1, TSN, SAV1, SLCO1C1, TLE1, CDIN1, FLRT2, SPEF2, SLC24A3, OR7A10, CSMD3, BAMBI, SPRY2, H2AC25, AK9, SLCO4C1, CRTAP, DNAJC6, SENP6, CCDC196, GSPT1, RCAN2, NEMF, ZIC4, LGALS1, CBX7, RIMBP2, RYR2, NVL, MAST2, MOB3A, CEACAM1, MBOAT1, COL9A1, F8, GCFC2, SLC4A7, AKAP19, AUH, LTBP2, CBLB, LRP6, COL4A4, LGI1, CAMK2D, KCTD10, PPP2R5C, VCAN, CALM1, TRIP4, TRIM26, SVEP1, FABP7, BMPR1B, TAX1BP1, GSK3B, ASPM, CACNG2, KPNA5, INO80D, MID1, SWT1, SPRED2, IPO8, SNX16, LRRC9, NDC1, QKI, RAPGEF5, LBR, USP54, LARS2, UACA, NFYC, SLC9A6, RIN2, GLCE, PLCZ1, IMPG2, FGFR2, SPINK6, SLC41A2, LPAR3, TMEM263, RND3, CMC1, CRACR2A, SIM2, BARX1, MRAP, MAP2K6, FADD, EPHA5, GREM2, SATB2, NCAPG2, SIK1, ATP10D, EPHA2, ROBO1, NID1, FAM76B, SMIM18, GPAM, EVL, TTC14, CTXND2, POGZ, CBX5, CDK18, NMNAT2, DMAC1, ATXN7L3B, PRKCE, ROBO2, PAX9, TSPAN2, FOXC1, PSD3, SYT1, R3HCC1L, QSOX2, CUX1, GCSAML, MS4A8, CDYL, BCOR, FSCB, RESF1, MYO3B, BTBD19, LAMB1, INSYN1, DEK, NOVA1, RYK, TMTC2, POLM, MAP7D3, SDK1, BICD2, KIAA0930, CSNK1G1, GBA1, JDP2, TMEM245, TBX15, FOXK1, RAD51AP2, PMFBP1, CAPZA2, MDGA2, KIF5B, SLC35G4, EPGN, TBC1D14, CLCA4, NCAN, EPHA7, SHTN1, TGFBR3, HEXIM1, BTBD9, HMCES, PGS1, AMPH, POU5F1B, ADGRF5, PELI2, SLC25A26, NNMT, GBX2, IPO7, APBB1IP, PAQR9, LIPM, GGTA1, OSTF1, PARP16, CIPC, LRIG1, GARIN2, DLX1, GALNT17, ATP11B, C1orf87, EVA1C, JCHAIN, AK5, NAALADL2, CLPB, MSTN, ZNF577, RHOBTB1, MEI1, RASEF, ANKRD40, PIWIL4, ERICH2, OIT3, TRIO, LRFN1, GPC6, ZNF407, MARS2, MECOM, TAF1D, LMO4, C1orf21, RAPGEF1, SLC3A2, MANEA, KCTD15, MSANTD4, SLC1A1, OTOL1, AMMECR1L, TEC, MMRN1, CCDC170, GORAB, DISC1, LTBP1, PKD1L1, SMAD6, SLC35B4, LGR5, PDK2, PALM2AKAP2, RFFL, MED13, DTNBP1, FOXB1, PJA1, SFRP2, FBXL17, GFRAL, MCCC2, CINP, HS2ST1, KCNH1, TNFRSF19, KALRN, TSLIG3A, ADAD1, MACROH2A1, KCNJ18, WDR24, DOCK4, TCF12, GBX1, ARID4A, NBPF15, PUS10, ABHD12, YEATS2, CCDC50, KCNAB1, RBBP6, NOG, PTPRD, PCDH17, CTTNBP2NL, PHF14, PAPOLG, TPK1, WWOX, ANKRD50, TIAM2, CD36, KRTAP20-3, RAD51B, GPR37, MRPL44, FMO5, EML1, ADK, TGFB3, MRPS24, FERD3L, SCRN1, CDK6, ACKR2, HLA-E, RNF150, SMPX, MAF, TSSK4, SCHIP1, TMEM163, TRPV4, TCF24, ATP2B1, GRHL3, RILPL1, RASL11B, SLC30A7, LRRC39, CARMIL1, BICRA, ULK4, PRDM2, SLAIN2, POU5F2, COXFA4, ABHD10, FGF20, NPL, OTULINL, AKAP14, FAM13C, DKK3, NCOA7, MTSS1, BRD2, SLC37A3, TRMU, G6PC1, VGLL4, ACER3, KIFAP3, GPX3, CENPL, GRB14, HMGA1, ENPP2, CDH18, LRCH1, MACF1, GYPA, OXSM, CAST, NRF1, DST, KLF4, MOB4, ITFG1, TTC22, OSTN, MTF2, PALMD, STXBP6, ZNF254, ZNF276, CFAP20DC, SLC24A4, PDE4B, DOCK3, CDC14A, SLC8A1, GREB1L, COX7A2L, FOXG1, METTL21A, SCML1, ZDHHC15, KCNH5, PHF3, SEC16B, USP5, SLC17A8, WSB1, SCAF4, ADRA2A, TFAP4, DNAH8, SKAP1, SGPP2, CRISP1, SETD5, LACTBL1, ACYP2, SUB1, UNC5C, IQCF3, CCNE1, SSPN, SNX4, GPR137B, AKAP13, GARIN6, C14orf180, UBAP1, EYA4, UBE2D1, LHFPL6, ENPP3, ZFP64, SGTB, ZNF664, SORL1, NFASC, NUDT12, RBM5, ZNF608, MYO18B, STRBP, SMARCA2, SMYD3, IFIT3, HTATIP2, SP4, RPS29, PDS5B, PBX3, LRRC8D, GCM1, LIMK1, SMIM30, PNISR, ARG1, MEOX1, STRA8, SOX17, LDOC1, TMEM65, PPFIBP1, KIAA2013, PARP1, PIK3IP1, RALGPS2, PAX6, FAM47B, CFAP298-TCP10L, ZCCHC7, LPGAT1, NALF2, QDPR, PRSS48, SIK2, KLHL14, MARK1, HSPA12A, SGPP1, SEC22B, PDSS2, PCDH9, FAM204A, XKRX, POT1, TYMS, TLE4, DCLK1, USP15, CDH6, ATF7, COL12A1, HYI

Column: NIHMS1874945-supplement-Table_S3.xlsx-DAY1_SOX17_peaks-Gene_Name
Caption: of peaks with TCF or SOX motifs. See also Figure S2, Tables S2 and **S3**
Genes (529): NFASC, DGAT2, SMYD2, MIOX, RHOB, CLDN9, EFNB1, FIBIN, CCDC92, OCSTAMP, S1PR3, NR6A1, CCNG2, SPATA19, MX2, ZFP64, COMMD7, SERPIND1, DNAAF6, ASS1, LCOR, CCDC177, LHFPL2, MIXL1, ZNF114, HOXB13, ROBO3, EOGT, UBP1, CD59, LY9, ERCC4, SURF6, GSC, MYOF, SDK2, SMKR1, AGO2, ABHD11, NKAIN2, FKBP1A, C16orf82, SPACA9, SAE1, MESP1, IFNG, SMIM24, HES1, RUNX1T1, C7orf33, CDH18, SLC16A5, PDE2A, SLC20A2, VPS51, ZBTB10, NTMT2, CTBP2, EPHA2, GPATCH2L, KCNJ6, URM1, CHRNB4, HMGN1, CCDC88C, MSL1, PAX7, SERPINI2, SCAPER, PLPP7, GRM4, LBX2, AMN, RANBP17, FGF17, NFU1, AFF1, ACVR1C, UACA, PEDS1, LINGO1, GSDMC, CBX3, IL17RD, TSPAN19, TMEM37, BPIFB2, SPRY2, SMARCA2, LMAN1, AMOTL2, RAI1, DACT2, EPC2, ZNRF4, CNTNAP4, HTR2A, LCORL, TNIK, GLS, VENTX, ENPP1, TMCC1, PDE9A, BCAT1, CUEDC1, GIMAP5, CCT6B, TMEM158, DMRTB1, PREX1, CDIN1, TNR, KAZN, ALK, CNOT6, STRIP2, CEP164, GFPT2, ACO1, B3GALT5, CNGA3, HES7, TLR5, NRIP1, PKM, MAF, SP8, IL20RB, C8B, PINK1, FOXB1, GAB1, HS6ST1, SMARCA5, FZD8, LEKR1, DENR, ETV6, KCNK9, MAFB, FOXO6, SH3PXD2A, TEX51, APP, ST6GAL2, MEIS3, JUND, MPZL1, PLXND1, CYP3A43, FAT3, ROR2, ICOS, TMEM132D, INSM1, ADARB1, SYT6, ANKRD6, SLC35F4, KIAA0825, MSX1, LZTS1, OR10AD1, LGALS12, LRIG3, ACTN4, LYST, CCL26, ATP4B, FAM167A, DAAM1, TAF7, STPG4, ALX1, ZFP36L2, SLAMF1, TNS4, LIMCH1, SOX17, HABP2, ZNF853, SPRING1, C6, ANK2, PTPRG, NBAS, ANXA13, KICS2, CXXC5, MESP2, NEK7, TTYH3, KCTD15, TCF4, GCKR, ZNF626, MINAR2, AGPAT3, ZBTB38, ZNF608, COX11, ACTR2, CLEC3A, FGF19, TARS1, TUT7, FOXO3, MYSM1, BLOC1S6, POP5, OR2A7, GLI3, SLC22A16, TMEM200B, GRIN2B, AMOTL1, NOS1, CALB1, PPP1R37, PLAGL1, RNF112, CPN1, KMT5B, CXCL12, RPS14, GLT1D1, MRPL32, STX8, LGALS3, NEUROG1, ZFHX3, CRYGB, CUL4A, ASAP2, SFXN4, ATOH1, TENM2, RAB17, ETS2, PLEKHG6, WLS, GPR39, SMARCD3, AJAP1, ITPRIPL2, YTHDC2, KMT2A, STX18, ZNF532, TENM3, NKD1, ADRA2C, METTL24, TOB1, SPRED2, ZNF277, FGD6, NUP35, PDK1, HNRNPD, CADPS, CFAP410, FH, HAS3, TP53TG5, WDR27, HSPB3, DDIT4, CSF1R, C15orf62, FRMD4A, DSCAML1, FMN1, LYRM9, ZC3H12C, MCHR2, PRDM14, CCZ1B, RPH3A, CCND3, OCM2, SKOR1, EEF1AKMT1, MEAK7, EPC1, MLN, PRDX5, REG3G, MRM1, TGOLN2, MTRES1, SEC23IP, ROBO1, TPO, CDH2, VCF2, TGM4, KIF2A, H3-3A, ZNF169, CCDC97, MRPS23, RYBP, MGST1, TBX3, RPS4Y1, ADAMTS3, CRIPTO, TAL2, CAST, DNAJB2, MAP2, GAS2L1, PFDN4, LIFR, DYNC1LI1, SMCO1, SMAD7, GPRIN3, CER1, TLE6, FRAT2, SREK1IP1, PDE4D, CDCA2, TMEM87B, MBL2, MBNL1, XPNPEP1, SS18, TUBA1C, BARHL2, ALDH3A2, TRAPPC11, FAF1, PPP2R2A, LMX1B, OTX2, PTPRR, SLC14A1, GRIK3, NEUROG3, KDM4C, SNX16, COL13A1, JAKMIP1, SLC6A15, CCND2, ZIC3, SPTBN1, XKR9, TAS2R1, MRPS10, PITX2, CWF19L2, SLC2A14, NHSL3, MTURN, CHST11, PRKCB, SPSB4, SP5, GCLC, ACVR2A, PPP1R2C, VAMP8, FAM174B, RAB11FIP2, INCENP, NSMCE3, SH2B3, NDRG2, FOXC1, GBX2, RASEF, LHFPL6, CTNND1, CBR4, NRSN1, PPP1R16A, SIPA1L2, PACSIN2, TFAP2A, USP2, PRMT8, CST6, TRIM71, EEF1A1, GSTO1, ZDHHC17, ID3, TLE3, CCR7, IFITM3, AKAP10, GATA6, GPR3, BOLA3, SHB, RAP1GAP, FSCN1, DERL1, MYO10, NCAM1, ZNF627, MEGF9, SARAF, CDA, GRIK4, ATP1A4, CEL, GNPDA2, KIFAP3, DUSP26, NODAL, CD99L2, TCF7L1, LRRC2, LEFTY2, TMTC1, RBFOX1, TRIM32, FAM120B, MPRIP, ZSWIM4, EVX1, TBL1XR1, C13orf42, ADGRL1, PLAAT5, CDKL3, FAM222A, SLC6A6, PACSIN1, FUT9, CEACAM1, GREB1L, PMEPA1, ZNF423, TFG, EPS8, PROKR1, GCNT1, DLG2, TNFRSF9, MCC, CDK20, AXDND1, EOMES, OSMR, HS3ST4, BCL11A, HSF2, IL4R, DCLRE1C, ADAMTSL1, BMPER, FGF18, CACHD1, RHBDL3, AKT3, TESPA1, SIX3, EGFLAM, NOVA1, DICER1, TREH, FGFR3, CLXN, PLXNA2, PTER, ATP5PD, GRIP1, DAOA, PMAIP1, BASP1, MSX2, MRC2, CBY2, CDH22, NDUFV2, ZNF518B, PRPF40B, ADAMTS16, HDGF, SMIM21, AAGAB, PLAUR, PXN, SAMD11, SPATA22, MAN1C1, VANGL1, A2ML1, TLE1, CDC50B, CCDC3, ATG10, NKD2, LDB2, NTN1, LMNB1, SIPA1L3, VRTN, CUX1, BTBD3, COL5A2, TANK, ENPEP, CPNE8, GALNT17, DDX3X, MRO, EXT1, FBLN1, RIN2, TCF7, ATP7B, GPER1, IL36R, DYRK1A, RRAGC, CNTN4, BDKRB1, CLINT1, SLC30A8, WNT3, GATA4

Column: NIHMS1874945-supplement-Table_S3.xlsx-SOX17_WNT_coreg_genes-RORA
Caption: of peaks with TCF or SOX motifs. See also Figure S2, Tables S2 and **S3**
Genes (645): LMX1B, TBXT, CCDC182, TMEM200A, PARD3B, ANKS1B, CCDC3, CTNND2, SLC34A2, FOXP2, CDKN2B, PPARGC1A, KCNMA1, SVEP1, SH3RF1, ALDH1A1, APBA2, PLXNA4, GRIA3, CLIP4, SLC29A1, MAPK10, JDP2, KLHDC7A, ARHGEF4, LEFTY2, OPCML, GREB1, REEP1, NPFFR2, LHX9, MAMLD1, EPB41L4A, TAL2, CXCL12, PPP1R3C, GPX2, ALPL, PTGR1, SALL1, GRAP2, KCNH8, PDGFC, RUNX1, FZD8, NEGR1, NFE2, RUBCNL, MCCC1, ENPEP, ACVR2A, PLPPR1, ZSCAN25, ST8SIA4, KDR, FAM184A, GAD1, SH3GL2, DLG2, BOC, FAR2, PCDH18, CXCR4, ZAP70, LRP1B, RELN, ST3GAL1, NR2F2, CADPS, FMOD, ALDH3A2, MOK, NUDT14, MTNR1B, NPPB, FRZB, PAPPA, PELI2, RHOB, ARHGAP24, TNC, SNTB1, TP53TG5, SLC6A1, DKK1, ZIC1, GYG1, HS3ST3A1, CLEC14A, RAB27B, EOGT, ITPR2, RAB17, ZNF385B, GPR78, WIPF3, LRRC43, SORL1, EBF3, FGF20, SYT4, THBS1, UTS2, NTN1, PRELID2, APOA2, SYT10, AMBRA1, PRIMA1, SSBP3, B4GALNT2, CACNA2D3, RGS2, SSUH2, MATCAP2, TRIM24, TMSB15B, SLC40A1, ALPK2, SHISAL2B, RPRM, NSMCE3, LZTS1, RBM46, ARHGAP18, PPP2R2C, DGKD, OXTR, FAXC, INPP4A, DOCK8, TTC39B, AKAP6, COBL, TMEM135, LHFPL6, SMAD3, STK31, SYNPR, PTN, ONECUT1, PTPRZ1, LIF, ITLN2, CYP26A1, CP, TRPA1, DENND2C, CNNM1, ACSL3, SPRY1, SAMHD1, GDNF, NRG2, NRP1, KHDRBS2, PRDM1, JUN, NRXN3, JCAD, ATP1B1, MYRIP, CACNB2, TBXAS1, SLIT2, TENM3, TSPAN8, NODAL, ELAVL4, NEDD4L, COL5A2, RASGRF2, FOXO1, SGMS1, MCTP2, OLFML3, SAXO2, PACSIN1, CADM2, LAMA3, EIF4EBP1, HHEX, TNR, FZD5, KRT19, THNSL2, MANEA, TIMP3, JAK1, SLC2A1, NIPAL2, LRRFIP1, LMCD1, RNF128, PIEZO2, GPR19, PKDCC, KCNQ3, ZNF436, EXTL3, LAMP3, GPR39, A2ML1, MCF2L, NRCAM, VWA5A, WNT4, PSD2, PAQR8, SORCS2, BCL11A, SLC36A2, FOXI3, OSBPL3, PLS3, SLC28A3, SLCO2A1, SLC9A7, CLDN18, TWIST1, MITF, DSCAML1, LMBRD1, CNTNAP5, GLT1D1, SULF1, SRARP, PPFIA2, SYNDIG1, TRIM2, EFHD2, JADE1, RAB20, ITGA4, SPARCL1, TMPRSS11E, UBE2E2, IHH, RNF152, SERHL2, MIXL1, IGFBP7, AKAP19, SLC35F3, CBLN2, ANO5, CARD11, ENPP1, TLE6, RGS5, PKHD1L1, MMAA, GABRB2, CA5B, CTNNA2, SSTR1, DUSP10, ARHGEF15, HMGCLL1, IFITM1, OTOGL, ZNF280D, ANO4, CH25H, SLC43A2, LMX1A, CLVS2, FERMT1, EYA2, EPHA4, CXXC4, DUSP5, CNTN3, PRKD1, FOXI1, MAPK4, WSCD1, ANKMY2, TMEM132B, TMEM178B, PPFIA4, HMCN1, SOX9, NXT1, GSN, TANC1, APLNR, PDGFRB, ARHGAP42, LIX1, ZFP42, CASD1, GRIK3, NFATC1, CASQ2, PDZRN4, TBC1D2, KCTD1, NRAP, TUBB6, PLEKHG3, TRPM6, EGLN3, ZDHHC22, FRMD6, PGM1, GRIK4, TMEM154, ADGRG7, FRMD4A, FAM110C, PAPSS2, EDIL3, HS3ST2, DNAJC15, FHIT, SCN5A, EXOC6, SLC15A2, ANXA1, IL17RA, MPPED2, CADM1, EOMES, MAP1B, ALOX12B, RNF213, MLYCD, PCDH9, SLC7A5, KCNMB2, MAST4, TSPAN2, NKD1, HS3ST5, KIF26B, ZNF611, ABCG2, TSPAN18, DMRTA2, IPCEF1, VEGFA, MXI1, GFPT2, CDH12, CORO2B, PROX1, CCDC81, HK2, SHROOM4, DKK4, PCDH11X, ADAMTS5, PAX7, UGCG, SOX6, SLC36A1, NRGN, C7, NR5A2, LINGO2, CPD, FILIP1L, APOL3, ACOXL, ATP8A1, MAGI3, C8orf58, LRAT, CHSY3, SIX4, ABCC4, EFHD1, FKBP4, HIVEP2, MYOG, COL4A4, ARL6IP6, AK4, EMID1, CDH6, FZD2, BDKRB2, ANGPT2, GALNT17, DAB1, MDGA1, CYTH3, FZD7, AXIN2, GLI2, STARD9, SHANK2, DIAPH3, PRUNE2, FOXO6, RASL11B, PRR5L, BCAT1, POU3F1, RFFL, PCDH20, CUBN, ABCA13, DMRT1, PCLO, LGI1, ITGA1, TTC29, AASDH, ATP6V1G3, PHACTR2, CCDC170, EPHA6, SEZ6L, PHEX, HS3ST1, VCAN, EFNB2, STMN2, ACKR3, GPM6A, DNMBP, HAS2, SYT9, RPS6KC1, GCNT2, SPSB4, ATPAF2, SKIDA1, SLC1A2, LAMA1, SHF, FYB2, ADRB2, ADRA2A, TSHZ3, HIF3A, SAMD3, PDGFRA, IER5, CLEC19A, SOCS1, TMEM131L, HAPLN1, S100A10, ALDH1A3, BHLHE22, KCNJ2, DPYSL2, RASSF8, NOG, CCL2, ABTB2, UNC50, ZSWIM5, ZNF583, CERS6, CD300E, SPATA6, ATRNL1, ITPKB, MYO1B, SRRM4, UPP1, PLSCR4, EDA, CDCA7, SIPA1L2, HABP2, MAFB, BACH2, ERICH2, GAS7, FMN2, COL4A6, PHC3, ADCY8, GLDC, COQ8A, TNNI3K, CRHBP, WASHC3, PLEKHM3, FREM2, FIGNL2, PPFIBP2, BNIP3, EHHADH, FAM241A, AJAP1, ZBTB7C, SPOCK3, MRAP2, TOX2, VILL, CLMP, SMAD6, TSEN15, RCOR3, GEM, SREK1IP1, CACNA1E, CDK14, CST6, EYA1, SLC47A1, FOXI2, ST8SIA1, SEMA3C, MYOCD, RIN3, SIX2, WLS, PRKCQ, SLC7A8, KL, KCNJ3, MSX2, CNR1, SPEF2, ARK2C, PPP2R5A, TRMT9B, BMP4, NTF3, HDAC9, NCAM1, PLAUR, PCDH7, ETNPPL, SH2D4A, ZNF608, CNTN1, PLXNC1, SLC1A3, NFIB, NECTIN1, ANGPT1, GALNT10, CHST11, SFMBT2, KCNV1, UNC79, TCF4, FAT3, FHDC1, YPEL2, GJB1, ILDR1, BMP5, MCUB, CCNG1, KCNJ5, DYNC1I1, NPAS3, BEND5, HUNK, LHFPL2, TNFRSF19, TSPAN5, VRTN, VAT1L, ERVMER34-1, HP, BMPR1B, VANGL1, GYPB, RNASE1, NCR1, MTSS1, ARID5B, SORCS1, RIPOR2, LMNTD1, KLF5, ZNF521, LIMCH1, HAS3, GNG2, KCNK12, OSBPL5, BMP7, NTRK2, ANKRD1, ALPK1, AIG1, PDK1, DEPTOR, MLXIPL, PDE4B, RTL4, PSKH2, TXNDC5, PFKFB3, FIGN, COL15A1, FABP5, SH2B3, TMTC1, PLSCR2, RGS4, RARB, IL6, GAP43, SUGCT, SLC13A3, STOX2, MBNL3, DOK5, FAM3B, LAMC2, SIM1, EVX1, TYRO3, SELENOP, HYI, IFI16, TNFRSF21, CERKL, GJB3, PRKCE, CLMN, RND3, CKAP2L, MPZL1, PIPOX, STARD13, NOX4, FGF8, BCL2L14, RSPO3, PRICKLE1, LYPD1, LGALS12, FAM222A, C11orf87, STAT4, CST1, SYT2, B3GNT2, SH3BP5, RGMB, TLE4, SLC6A15

Column: NIHMS1874945-supplement-Table_S3.xlsx-SOX17_BCAT_cobound_coreg_peaks-Gene_Name
Caption: of peaks with TCF or SOX motifs. See also Figure S2, Tables S2 and **S3**
Genes (647): GCNT2, CP, NFIB, ONECUT1, S100A10, SLC28A3, EYA1, EIF4EBP1, ALPK1, RASGRF2, BHLHE22, PLAUR, BEND5, TAL2, FOXI1, EYA2, ZNF583, RTL4, ANO5, ZNF436, PDZRN4, TBXAS1, PSD2, MTSS1, UGCG, SYT2, CNTNAP5, UNC79, ETNPPL, CDK14, EPHA4, TBC1D2, SPARCL1, CNTN1, SLCO2A1, HABP2, BACH2, ALDH1A3, SSUH2, PTN, HMCN1, PHC3, CLMN, RNF213, PRELID2, LEFTY2, ARID5B, SAMD3, ST8SIA4, HS3ST2, EMID1, TIMP3, SNTB1, NRAP, CHST11, GLI2, NFATC1, PLXNC1, LAMA3, CH25H, RAB17, TRIM2, SLC1A3, CORO2B, LIMCH1, ITPR2, EBF3, CDH12, FGF8, FAR2, IER5, SELENOP, PCDH18, AJAP1, STK31, PPFIBP2, CYTH3, PPFIA4, CBLN2, ALDH3A2, MYOCD, SALL1, SYNPR, PRIMA1, KCNH8, SPSB4, EGLN3, LRRC43, RND3, SREK1IP1, SMAD3, SYT9, PRKCQ, TNC, DMRTA2, PDGFRA, STARD13, KCNQ3, ABCG2, TCF4, DKK4, TMEM154, GALNT10, RORA, MPPED2, FREM2, GPR78, ABTB2, EFHD2, SH2D4A, SOX17, TENM3, ACOXL, HIF3A, CCDC3, COQ8A, GLDC, CLDN18, COBL, PTGR1, DIAPH3, TLE4, ADGRG7, TMEM131L, VAT1L, GRIK4, GJB3, LHX9, SRRM4, ERICH2, PIPOX, NIPAL2, EHHADH, GREB1, NCR1, PHACTR2, ILDR1, ZNF385B, PAX7, WSCD1, MPZL1, NPAS3, GDNF, HS3ST3A1, ST8SIA1, CLEC19A, NSMCE3, FAM241A, RBM46, MCF2L, CNR1, MAFB, DENND2C, PPP2R2C, RGS5, RARB, CLIP4, AMBRA1, ALDH1A1, SVEP1, CUBN, SORL1, PHEX, FZD8, SPATA6, PLXNA4, EDIL3, CTNND2, SFMBT2, LHFPL6, MANEA, SUGCT, JCAD, NTN1, FGF20, SLC47A1, CNTN3, PDE4B, RFFL, VRTN, TNNI3K, NTRK2, PLS3, IFI16, LAMP3, RPS6KC1, VANGL1, NRCAM, TSPAN8, CST1, SLC6A15, MOK, IL17RA, JUN, FRMD4A, TRIM24, SIX2, TRPM6, NPPB, PCDH9, FMN2, CST6, SMAD6, NCAM1, MCUB, PLSCR2, THNSL2, SORCS2, PRDM1, FKBP4, ARHGEF4, UTS2, TRMT9B, FMOD, TP53TG5, CA5B, SH2B3, MCCC1, CERKL, CCDC182, EPB41L4A, FAM222A, ADAMTS5, HYI, BCL11A, UPP1, TMSB15B, GAS7, ANKMY2, SERHL2, KDR, RCOR3, CNNM1, LMCD1, ATPAF2, WASHC3, HAS2, SSTR1, SLC15A2, IFITM1, APOL3, NODAL, CDKN2B, RIN3, ADRA2A, GRAP2, IHH, PLSCR4, PFKFB3, CCNG1, UBE2E2, REEP1, DPYSL2, RHOB, SSBP3, RUBCNL, RSPO3, RNASE1, PRICKLE1, DYNC1I1, HS3ST1, EPHA6, MAMLD1, SIM1, SLC2A1, ABCA13, SLC43A2, LMX1A, DUSP5, TNR, MAST4, PAPPA, LRRFIP1, BDKRB2, DMRT1, GSN, SH3GL2, ELAVL4, DNMBP, NEDD4L, POU3F1, LGALS12, RNF152, CADPS, PGM1, CASD1, STOX2, MIXL1, HAS3, CCDC81, FAM184A, CARD11, RUNX1, SAXO2, ATP8A1, PAPSS2, CLMP, APLNR, SRARP, CDCA7, ADCY8, SLC7A5, OPCML, IGFBP7, LHFPL2, OSBPL5, MATCAP2, FHDC1, STAT4, IPCEF1, HDAC9, KCNJ5, TMEM200A, AXIN2, B3GNT2, KIF26B, RGS2, TOX2, RASL11B, IL6, CXCR4, TNFRSF19, BNIP3, OSBPL3, CKAP2L, KRT19, NPFFR2, ANKRD1, GABRB2, SLC9A7, FHIT, HS3ST5, HIVEP2, PROX1, RGS4, MYOG, KHDRBS2, CD300E, BMP7, CLEC14A, DOK5, TXNDC5, BMP5, BMP4, CXXC4, EXOC6, SORCS1, CACNA1E, FOXP2, PARD3B, SLC35F3, MAPK10, PDK1, GJB1, CHSY3, ST3GAL1, LRP1B, NRP1, ITGA4, NRG2, SPRY1, TBXT, FZD5, ATP1B1, APBA2, C7, TWIST1, BMPR1B, INPP4A, WIPF3, SYNDIG1, ARHGAP18, ZNF611, SLC13A3, KLF5, KL, FOXO6, CERS6, HMGCLL1, ATRNL1, BCAT1, NR2F2, GPR19, LYPD1, SLC34A2, SKIDA1, KLHDC7A, PDGFRB, LRAT, ITLN2, TMTC1, AASDH, PCLO, GFPT2, RPRM, ANO4, PCDH11X, KCNV1, STARD9, CXCL12, PRUNE2, FOXI2, ANKS1B, THBS1, NUDT14, SULF1, TTC39B, LGI1, PLPPR1, SEMA3C, LMX1B, ANGPT2, ARL6IP6, ACKR3, TYRO3, SH3RF1, PKHD1L1, BOC, SPEF2, SLIT2, FAM3B, STMN2, DEPTOR, COL4A6, TLE6, GNG2, SGMS1, EVX1, NEGR1, PPARGC1A, CPD, AKAP19, NKD1, GYPB, ZBTB7C, JDP2, SH3BP5, NTF3, KCNJ2, RGMB, AK4, DLG2, ARK2C, CDH6, KCNMA1, EOMES, ARHGEF15, CADM2, SOX9, ZNF521, KCTD1, SLC36A2, FRMD6, ANXA1, ALOX12B, TSEN15, PDGFC, ALPK2, SLC1A2, FZD7, ABCC4, ZIC1, FAT3, ADRB2, TMEM135, SIX4, GAD1, ANGPT1, NOG, COL15A1, HK2, SIPA1L2, GPX2, SEZ6L, PLEKHM3, MRAP2, LINGO2, ENPP1, AIG1, PRKCE, TNFRSF21, FILIP1L, VWA5A, PACSIN1, PPFIA2, MYO1B, TMPRSS11E, MXI1, EOGT, GLT1D1, CRHBP, OTOGL, NXT1, MCTP2, HP, MYRIP, ARHGAP24, ZAP70, MDGA1, CACNB2, FYB2, PPP1R3C, MAGI3, PPP2R5A, TMEM178B, FABP5, UNC50, RNF128, SHF, GRIA3, WNT4, ZSCAN25, SHISAL2B, DGKD, GAP43, FERMT1, MBNL3, PCDH7, KCNK12, COL4A4, NRXN3, APOA2, AKAP6, PCDH20, ENPEP, TSHZ3, LMNTD1, ZFP42, WLS, VILL, CASQ2, EDA, MAPK4, TTC29, SLC36A1, EXTL3, LAMC2, ZNF608, FAM110C, SAMHD1, FRZB, CADM1, EFHD1, VEGFA, LIX1, SLC29A1, PSKH2, NOX4, TANC1, TUBB6, VCAN, CCL2, ATP6V1G3, C11orf87, DSCAML1, SLC6A1, GPR39, DKK1, HAPLN1, KCNJ3, HHEX, FIGN, MMAA, GEM, CCDC170, ZNF280D, TSPAN2, PKDCC, SYT10, LMBRD1, CTNNA2, RAB20, JAK1, KCNMB2, SYT4, SCN5A, CLVS2, GRIK3, SOX6, ARHGAP42, MTNR1B, ZDHHC22, GYG1, GPM6A, FOXI3, TMEM132B, A2ML1, MAP1B, RASSF8, GALNT17, NECTIN1, NRGN, BCL2L14, LIF, ITGA1, YPEL2, RELN, JADE1, RAB27B, FZD2, DNAJC15, OXTR, OLFML3, FOXO1, ACVR2A, TSPAN5, TRPA1, MLYCD, NFE2, SOCS1, HUNK, NR5A2, ZSWIM5, MSX2, EFNB2, PIEZO2, PELI2, B4GALNT2, C8orf58, DUSP10, FAXC, MITF, LZTS1, COL5A2, ERVMER34-1, LAMA1, PRR5L, SHROOM4, ITPKB, RIPOR2, PAQR8, PTPRZ1, SLC40A1, SPOCK3, CACNA2D3, FIGNL2, ALPL, PLEKHG3, SHANK2, TSPAN18, DAB1, ACSL3, MLXIPL, PRKD1, CYP26A1, SLC7A8, DOCK8
